Paper: PMC7249963
Source: Rummagene, which extracts columns of genes from supplementary tables. Genes are given as human symbols even where the study used another organism, and not in the table's order.

Column: Table_4.xlsx-Supplementary_Table_4-Symbol_of_predicted_targets_of_hsa-miR-6768-5p
Caption: 482 targets of hsa-miR-6768-5p were implicated in pathways involved in proliferation, apoptosis and metastasis (**Supplementary Table S4**)  Predicted targets of hsa-miR-6768-5p implicated in pathways involved in proliferation, apoptosis and metastasis  Click here for additional data file
Genes (378): ACTG1, ACVR1C, ACVR2A, ACVR2B, AIFM1, AKT2, AKT3, AMHR2, ANGPT2, APAF1, APC, APH1A, APH1B, AREG, ARRB1, ATF2, ATF6B, ATM, ATXN1, ATXN1L, AXIN2, BCL2, BCL2L1, BCL2L11, BDNF, BECN1, BIRC2, BIRC3, BMP8A, BMP8B, BMPR1A, BMPR1B, BMPR2, BOK, BRCA1, CAMK2A, CAMK2B, CAMK2D, CASP10, CASP12, CASP2, CASP3, CASP6, CASP7, CASP8, CASP9, CCND1, CCND2, CCND3, CDK4, CDK6, CDKN1A, CDKN1B, CDON, CFLAR, CHRD, CHUK, COL4A1, COL4A2, COL4A6, COL6A1, COL6A2, COL6A3, COL9A1, CREB1, CREB3, CREB3L2, CREB5, CREBBP, CSF1, CSF3, CSF3R, CSNK1A1, CSNK1D, CSNK1E, CSNK1G1, CSNK1G2, CSNK2A1, CSNK2A2, CSNK2A3, CTBP1, CTBP2, CTNNBIP1, CTNND2, CTSC, CTSF, CTSK, CTSO, CTSV, CUL3, CX3CL1, CXCL6, CYCS, DAAM2, DCN, DFFA, DFFB, DIABLO, DKK2, DNM1L, DTX3, DTX3L, DTX4, DVL1, E2F4, EFNA3, EFNA5, EGF, EGFR, EIF2AK3, EIF2S1, EIF4B, EIF4E2, EPHA2, EPOR, ERBB2, ERBB3, ERBB4, EREG, FADD, FAS, FASLG, FBN1, FGF1, FGF2, FGF7, FGF9, FGFR1, FGFR2, FGFR3, FGFR4, FLT1, FOSL1, FOXO3, FZD1, FZD3, FZD4, G6PC1, G6PC3, GADD45A, GLI3, GNB4, GNG12, GNG2, GNG4, GNGT2, GPR161, GRB2, GREM1, GRK2, GRK3, GSK3B, GYS2, HDAC1, HDAC2, HRK, HSP90AA1, HSP90AB1, HSP90B1, IBSP, ID2, IFNA14, IFNA16, IFNAR1, IFNAR2, IGF1, IGF1R, IGF2, IL2RA, IL2RB, IL3RA, IL4R, IL6, IL6R, INHBA, INHBC, INSR, IRS1, ITGA10, ITGA11, ITGA2, ITGA3, ITGA6, ITGA7, ITGAV, ITGB1, ITGB8, JAG1, JAK1, JUN, KAT2B, KIF3A, KITLG, KRAS, LAMA2, LAMA3, LAMB3, LAMB4, LAMC1, LAMC2, LAMC3, LEFTY2, LFNG, LGR4, LGR5, LGR6, LIF, LMNA, LMNB1, LMNB2, LPAR5, LPAR6, LRP2, MAGI1, MAGI2, MAML2, MAML3, MAP3K8, MAPK1, MAPK10, MAPK13, MAPK14, MAPK3, MAPK8, MCL1, MDM2, MEGF8, MTOR, MYB, NBL1, NCSTN, NEO1, NFATC1, NFATC2, NFATC4, NGF, NGFR, NKD2, NOG, NOTCH2, NOTCH3, NRAS, NTF3, NTF4, NTRK1, NTRK2, PARP1, PARP3, PCK2, PDGFA, PDGFRB, PDPK1, PGAM5, PHLPP2, PIDD1, PIK3CB, PIK3CD, PIK3R1, PIK3R3, PIK3R5, PIK3R6, PITX2, PKN2, PLCB1, PLCB2, PLCB3, PLCB4, PORCN, PPARD, PPP2CA, PPP2R2A, PPP2R2B, PPP2R2C, PPP2R2D, PPP2R3A, PPP2R3C, PPP2R5C, PPP2R5D, PPP3CA, PPP3CB, PPP3R1, PRICKLE2, PRKAA2, PRKACA, PRKACB, PRKCA, PRKCB, PRLR, PSEN1, PSEN2, PTCH2, PTEN, PTGS2, PTK2, PTPN13, RAC1, RBPJ, RBPJL, RBX1, RELN, RGMA, RGMB, RHOA, RIPK1, ROCK2, RPS6KA5, RPS6KB1, RPTOR, RSPO1, RSPO2, RSPO4, RXRA, SELE, SENP2, SFRP1, SFRP2, SFRP4, SGK1, SIAH1, SMAD2, SMAD3, SMAD4, SMAD5, SMAD7, SMAD9, SMURF1, SOST, SOX17, SPOP, SPOPL, SPP1, SPTA1, STK11, SUFU, SYK, TAB2, TAB3, TBL1XR1, TCF7L1, TCF7L2, TCL1A, TEK, TFDP1, TGFA, TGFB2, TGFB3, TGFBR2, TGIF1, TGIF2, THBS2, THBS3, THEM4, THSD4, TLR2, TNFAIP3, TNFRSF10B, TNFRSF1B, TNFSF10, TNN, TNR, TNXB, TP53, TP53AIP1, TRAF2, TRAF3, TRAF5, TSC1, TSC2, TUBA1A, TUBA1C, VANGL1, VEGFB, WNT2B, WNT4, WNT5A, XIAP, ZFYVE9, ZNRF3
